Paper: PMC11615350
Gene lists read by software from the paper's tables and supplementary files (Rummagene). Names were converted to human gene symbols, whatever the organism studied; row order is not kept.

Column: 41467_2024_54937_MOESM5_ESM.xlsx-GO_demethylation-Supplementary_Data_3_Gene_lists_within_the_gene_sets_enriched_in_KO_cMyc_LZ_GC-B_cells_compared_to_WT_cMyc_LZ_GC-B_cells
Genes (53): KDM4C, APOBEC1, TDG, KDM6A, USP7, TET3, ALKBH1, ALKBH3, OTUD4, HSF4, KDM7A, KDM4A, KDM8, KDM4B, TET2, TET1, KDM4D, KDM3B, CYP51A1, ALKBH2, HR, UTY, JMJD1C, UBE2B, RIOX1, TRIM28, KDM1A, PHF8, JMJD6, KDM3A, KDM2A, APOBEC2, MMACHC, AICDA, POR, KDM6B, JARID2, KDM5D, KDM1B, KDM5A, PPME1, FTO, ALKBH5, CYP2D6, APEX1, KDM5B, USP9X, KDM2B, GATA3, APOBEC3F, ALKBH4, PHF2, KDM5C

Column: 41467_2024_54937_MOESM5_ESM.xlsx-GO_Histone_demethylase_activity-Unnamed_0
Genes (26): KDM8, KDM5C, KDM7A, KDM2A, KDM6A, JMJD6, KDM1B, UTY, KDM1A, KDM4A, JARID2, KDM4C, KDM5A, KDM4D, JMJD1C, KDM4B, KDM3B, HR, KDM6B, KDM3A, KDM5B, KDM5D, PHF2, RIOX1, PHF8, KDM2B

Column: 41467_2024_54937_MOESM5_ESM.xlsx-GO_protein_demethylation-Unnamed_0
Genes (30): KDM8, KDM3B, ALKBH4, KDM4B, KDM2B, JMJD1C, KDM5B, PHF8, HR, UBE2B, KDM7A, KDM1A, JARID2, KDM6B, KDM6A, PHF2, KDM4D, KDM4A, UTY, KDM4C, KDM5A, KDM5C, KDM3A, JMJD6, KDM1B, RIOX1, KDM2A, HSF4, PPME1, KDM5D

Column: 41467_2024_54937_MOESM5_ESM.xlsx-GO_demethylase_activity-Unnamed_0
Genes (34): KDM4B, UTY, CYP51A1, KDM5B, KDM7A, KDM6A, KDM8, PHF8, KDM6B, KDM1B, KDM5D, ALKBH4, KDM1A, PHF2, RIOX1, KDM3B, KDM3A, MMACHC, JARID2, JMJD1C, KDM2B, HR, KDM5A, ALKBH2, KDM4A, KDM2A, KDM5C, KDM4C, ALKBH3, KDM4D, ALKBH1, JMJD6, ALKBH5, FTO
